Paper: PMC8801492 (part 1 of 2)
Gene lists read by software from the paper's tables and supplementary files (Rummagene). Names were converted to human gene symbols, whatever the organism studied; row order is not kept.

Column: DataSheet_7.xls-Hub_genes_identification-Table_S7_Hub_genes_identification
Caption: regarded as hub genes for the subsequent functional enrichment analysis ( Figure 3E and **Supplementary Table 7**)  Click here for additional data file
Genes (859): ABCB6, ABCC10, ABCF2, ABHD6, ABI1, ACO1, ACO2, ACOT13, ACOT9, ACSL1, ACSL4, ADAMTS5, ADH5, ADORA2B, ADSL, AGBL5, AGPAT4, AHNAK2, AIRE, AK2, AKAP9, AKR1B1, AKR1C1, ALDH1A3, ALDOC, ALG3, ALK, ALOX5AP, ALPL, AMACR, AMD1, AMPD2, ANAPC1, ANGPT2, ANKH, ANXA1, ANXA2, ANXA4, ANXA5, ANXA8, AP2M1, APOBEC3B, APOO, AQP9, ARFGAP3, ARHGEF10L, ARHGEF7, ARL4C, ARPC2, ARPC5, ASB7, ASCL1, ATG12, ATG5, ATM, ATOH1, ATP11A, ATP1A1, ATP2C1, ATP5F1C, ATP5MC3, ATP5MG, ATP6V0E1, ATP6V1A, ATP6V1B2, ATP6V1D, ATP7A, B4GALT5, BACE2, BAG2, BBOX1, BBS9, BCAT1, BCL11A, BCL2A1, BFSP2, BICD2, BIRC2, BNIP3, BPGM, BTBD3, BTG3, BUB1, BYSL, C1GALT1, CA9, CACNA1E, CALB2, CALD1, CALML4, CALU, CAMK1D, CAMSAP2, CAT, CAV1, CAV2, CAVIN3, CBR1, CBX5, CCDC102B, CCDC28B, CCL13, CCL18, CCNB1IP1, CCNB2, CCNC, CCR1, CCR4, CCT4, CD14, CD163, CD1A, CD33, CD44, CD59, CD99, CDC25B, CDC5L, CDK4, CDK8, CEBPB, CEBPZ, CEMIP, CEP162, CEP170, CEP85, CERK, CFAP20, CHD1L, CHI3L1, CHI3L2, CISD1, CKS2, CLDN1, CLIC4, CLPB, CLTA, CMC2, CMC4, CMPK1, CNPY3, COLGALT1, COQ3, CORO1C, COTL1, COX4I1, COX7A2L, COX7B, COXFA4L2, CREB3L2, CREB5, CREG1, CREM, CRYAB, CSGALNACT1, CSNK2A1, CTPS1, CTRB1, CTSA, CTSB, CTSC, CTSL, CUL1, CXCL1, CXCL6, CXCL8, CYCS, CYP19A1, CYP26B1, CYRIA, DCUN1D4, DDIT3, DDIT4, DDX1, DEF8, DESI1, DESI2, DGKB, DHDDS, DIAPH2, DIAPH3, DIMT1, DKC1, DLAT, DLG1, DLGAP4, DMD, DNAJB4, DNAJC8, DNM1L, DNPH1, DOK5, DPP4, DPYSL3, DRC9, DSC2, DSE, DUSP7, DUX1, DZIP1, ECHDC3, EEF1AKMT3, EFHD2, EGLN1, EIF1B, EIF3B, EIF3D, EIF4E2, EIF4EBP1, ELF4, ELF5, EMC8, EML4, EN1, EN2, ENO1, ENOX2, ENPEP, EPHA2, ERO1A, ETS2, EXOC5, EXOSC7, EXT2, EXTL1, F2RL1, FABP5, FADS3, FAM162A, FAM163A, FAM171A1, FAM174C, FAM3C, FASTKD1, FAT1, FBXL4, FCGR2A, FCGR3B, FERRY3, FEZ1, FHL3, FKBP14, FNDC3B, FNDC4, FOXC1, FOXC2, FOXE1, FOXRED2, FRMD1, FSCN1, FXR1, FXYD5, G0S2, GABRE, GAD2, GALNS, GAPDH, GATA6, GBE1, GCLM, GCNT1, GCNT2, GDI2, GFOD1, GFPT1, GFPT2, GID4, GINS3, GIT2, GLIPR1, GNAI3, GNB1, GNB1L, GNRHR, GOLGA4, GOLGA7, GOLT1B, GORASP2, GPM6B, GPNMB, GPR75, GPR87, GPRIN2, GPX7, GRB10, GRK3, GSTA1, GSTP1, GTF2E2, GTF3C3, GTPBP2, H2AZ1, H4C13, HADHA, HAPLN1, HAUS7, HBEGF, HBS1L, HCCS, HCRTR2, HDAC1, HEBP2, HECA, HES2, HIF1A, HILPDA, HK3, HLX, HMOX1, HOMER3, HOXA10, HOXB1, HOXB7, HP1BP3, HPCAL1, HPRT1, HSD11B1, HSD17B12, HSP90B1, HTATIP2, HTN3, HUS1, IARS1, IDH1, IDH3A, IDH3G, IFI16, IFI30, IFNGR1, IFRD1, IGF2BP3, IGFBP1, IGFBP3, IL1R2, IL1RAP, IL2RA, IL3, IMMT, IMPA2, INSIG2, INVS, IRAK1, ITCH, ITGA5, ITGB1, ITGB1BP1, ITGB3, ITPK1, IVNS1ABP, JMJD6, JOSD1, JRKL, KANSL1L, KCMF1, KCNJ15, KCNK12, KCTD14, KDELR2, KDELR3, KDM3A, KDM4C, KHDC1L, KIAA0930, KIDINS220, KIF26B, KIF2C, KIFC3, KIN, KLF11, KLHDC3, KLHDC8A, KLHL7, KLK15, KPNA3, KPNA4, KRT16, KRT6A, KRT6B, LAMC1, LAMP2, LAMTOR5, LAPTM4B, LARP6, LBP, LCP1, LDHB, LGALS1, LGALS7, LGALSL, LGMN, LHFPL2, LIMS1, LIPG, LMAN1, LMNA, LOX, LOXL2, LPIN1, LPP, LRP12, LRP8, LTBP1, LY6D, LYN, M6PR, MAGEA12, MAGEA9, MAGED1, MAGT1, MALL, MAP1B, MAP1LC3B, MAP3K2, MAP4K4, MAP7D3, MAPK1, MAPK12, MAPRE1, MAPRE2, MARCKS, MARCO, MBNL1, MBNL3, MCF2, MCM6, MCTS1, MDH1, MDH2, ME1, ME2, MEAK7, MECOM, MECR, MED17, MEF2A, MERTK, MFSD1, MGAT2, MICALL1, MID1, MKLN1, MLLT10, MLXIP, MMP1, MMP12, MMP7, MOSPD1, MOSPD2, MPP1, MPZL2, MRAS, MRPL20, MRPS12, MSL3, MSLN, MTCH1, MTIF2, MTMR2, MTPAP, MYD88, MYL12A, MYO10, NAGA, NAPG, NCAPG, NDEL1, NDUFA1, NDUFA2, NDUFA6, NDUFAF4, NDUFAF5, NDUFAF7, NDUFB2, NDUFB3, NDUFB5, NDUFS1, NDUFS5, NECAP2, NFE2L3, NFIB, NFIL3, NLGN4X, NMD3, NMT1, NOVA2, NPC1, NPC2, NPL, NPTX2, NQO2, NR2E3, NRAS, NRBF2, NREP, NRP1, NRP2, NSDHL, NT5C2, NUDC, NUP155, NUS1, NXN, ODAM, ODC1, OGFRL1, OPN3, OPTN, OSER1, OSMR, OSTM1, OTUD3, OTUD7B, OXCT1, OXSR1, P3H1, P4HA1, PAK1IP1, PAM, PANK2, PANX1, PAPOLA, PAPSS1, PARD3, PARL, PARVB, PCOLCE2, PCP4, PCYT1A, PDE8A, PDHA1, PDHX, PDIA6, PDSS1, PELO, PFDN2, PFKM, PFKP, PGAM1, PGAM2, PGBD5, PGC, PGD, PGF, PGK1, PGM1, PGM3, PHACTR1, PHGDH, PHLDA1, PHOX2A, PHYH, PID1, PIGA, PIGF, PIK3CA, PIK3CB, PIM1, PIR, PITRM1, PJA1, PLAAT1, PLCG2, PLEKHM2, PLIN2, PLOD1, PLOD2, PLOD3, PLP1, PLS3, PLTP, PNP, PNRC1, PODXL, POGLUT2, POLR1C, POLR1E, POLR2D, POLR2F, POLR3C, POLR3D, POLR3G, POPDC3, POR, PPARGC1A, PPFIA4, PPIE, PPP1CB, PPP2R3A, PPP2R3C, PPP2R5B, PRDM13, PRDM16, PRDX4, PRICKLE4, PRKAA1, PRKAB2, PRKD3, PRL, PRNP, PRORP, PRPS2, PRRG1, PRSS21, PRUNE2, PSMC1, PSMD14, PSMD7, PSME4, PSMG1, PSPH, PTEN, PTGDR2, PTGFR, PTGS1, PTH2R, PTPN12, PTPN14, PTPRR, PTPRZ1, PTS, PTTG1IP, PUM3, PXDC1, PYGL, QPCT, QRSL1, QSER1, QTMAN, RAB1A, RAB29, RAB5IF, RAB6A, RAB6B, RAB7A, RAB8B, RAB9A, RAD1, RAG1, RAI14, RALA, RALB, RAP2B, RBFOX2, RBM48, RBM7, RBMS1, RBX1, RCAN1, RCN1, RCN3, RETN, REXO2, RGPD3, RHCE, RHEX, RHOQ, RIMS3, RIOK3, RIT1, RMND5A, RNF13, RNF141, RNF24, RNF32, RNF5, RNF8, RNGTT, RNMT, ROPN1B, RPA4, RPL39L, RPP25, RPP38, RPS6KA3, RRAGC, RRP7A, RSU1, RTCA, RTL8C, SAMM50, SATB2, SBSPON, SCN1A, SCUBE3, SDF4, SDHD, SEC13, SEC31A, SEC61A2, SEC61B, SEC61G, SEC63, SEMA4F, SERPINA10, SERPINB4, SERPINE1, SERPINH1, SERTAD2, SF3B5, SH3BGR, SH3BGRL3, SHCBP1, SHISAL1, SHMT2, SLC10A3, SLC11A1, SLC16A1, SLC16A8, SLC17A2, SLC19A1, SLC19A3, SLC1A3, SLC25A13, SLC25A5, SLC2A3, SLC30A10, SLC39A14, SLC39A2, SLC43A3, SLC4A1AP, SLC6A8, SLC7A10, SLC7A5, SLC7A6, SLC9A6, SMAP1, SMC2, SMC6, SMCO4, SMOX, SNAP91, SNAPC1, SNAPC3, SND1, SNX3, SPAG9, SPDL1, SPRING1, SPSB1, SRGN, SRPX, SSB, SSR1, SSX1, SSX3, ST13, ST14, ST8SIA1, STAG2, STEAP1B, STMN1, STON1, STX12, SULT4A1, SUMO1, TACR2, TARS1, TAX1BP1, TBC1D1, TBC1D22A, TBPL1, TBX19, TCHH, TCP11L1, TDO2, TDP2, TERT, TEX10, TGDS, TGFBI, TGOLN2, THEMIS2, THOC5, TIGAR, TKT, TLCD3A, TLR1, TMEM123, TMEM158, TMEM38B, TMEM43, TMEM45A, TMEM47, TMEM51, TNFRSF10B, TNNC2, TOM1, TOMM70, TPD52L2, TPGS2, TPI1, TPM2, TPST1, TRAF6, TRDMT1, TRIM2, TRMT11, TRNAU1AP, TSLIG3A, TSN, TSPO, TTC4, TTI1, TTLL4, TUBB2A, TUBB2B, TUBB6, TWF2, TWSG1, TXLNG, TXNRD3, UBE2E3, UCHL1, UCHL3, UGP2, UGT2A3, ULBP2, UPF3B, UQCRH, USP10, USP39, USP6NL, UTP11, UTP25, UXS1, VAC14, VAMP3, VAMP7, VDAC3, VEGFA, VGLL4, VIM, VKORC1, VLDLR, VNN1, VSIG4, WDHD1, WDR12, WDR3, WDR44, WFDC1, WWTR1, XPNPEP1, XPOT, XRCC6, XYLT1, YARS1, YBX1, YBX3, YEATS2, YME1L1, YWHAQ, ZFAND5, ZIC1, ZNF334, ZNF35, ZNF639, ZNF783, ZPR1

Column: DataSheet_7.xls-Hub_genes_identification-Unnamed_1
Caption: regarded as hub genes for the subsequent functional enrichment analysis ( Figure 3E and **Supplementary Table 7**)  Click here for additional data file
Genes (82): ADAMTS3, ADCY9, AGTR1, AHCYL1, AKR7A3, AKT1, AKT3, ALCAM, ALDH9A1, AR, ATIC, BCL2L1, BCL3, BECN1, BMP2, BMPR1B, BRD8, CAMTA1, CCL20, CD151, CD47, CHGB, CHRM3, CRABP2, CRLF1, DACH1, DKK1, DNAJC12, DYRK2, ENTPD5, EPOR, ESR1, FGF14, GATA3, GLUD1, GSS, HIVEP2, HRAS, IGF1R, IKBKB, IL6ST, JUND, KLF5, L1CAM, LTBP3, MAPK3, MAPT, MYC, NCK2, NFATC2IP, NFATC4, NPR3, NR4A2, NRG2, NUCB2, ORM1, PGGHG, PGR, PPARA, PRLR, PRSS23, PTX3, RABEP1, RABEP2, RARA, RHOH, RLN2, RYR1, S100A11, S100A6, S100A7, S100A8, S100A9, SEMA3F, SLC22A17, SLPI, TEX264, TFRC, TKFC, TMSB10, TNFRSF12A, VAV3

Column: DataSheet_7.xls-Hub_genes_identification-Unnamed_2
Caption: regarded as hub genes for the subsequent functional enrichment analysis ( Figure 3E and **Supplementary Table 7**)  Click here for additional data file
Genes (44): ACTR3, ADM, ANGPTL4, CSRP2, CSTA, CSTB, DARS1, EGFR, EIF3M, EMP1, FTL, GNAI1, GPI, HOXA1, HRH1, IL6R, KLHL21, MALT1, MAP2K1, MET, MSN, NAMPT, NCK1, NDRG1, NMB, PDK1, PLA2G4A, PLAUR, PSAT1, PSMD2, PTGS2, RRAGD, S100A10, S100A2, S100B, SDCBP, SH3BP2, SLC25A37, SPP1, ST3GAL6, TANK, TNFRSF1A, TREM1, UPP1

Column: DataSheet_3.xlsx-Supplementary_Table_2-Table_S3_WGCNA_analysis_of_immune-related_genes_in_GSE2603
Caption: modules, the yellow module showed the highest correlation with breast cancer lung metastasis ( **Supplementary Table 3**)  Click here for additional data file
Genes (1676): A2M, ABAT, ABCA1, ABCB1, ABCC4, ABCD1, ABHD3, ACADM, ACAP1, ACO1, ACP5, ACTA1, ACTN4, ACTR3, ACVR1B, ACVR2A, ACVR2B, ACVRL1, ADA2, ADAM12, ADAM28, ADAM8, ADAMTS12, ADAMTS3, ADAR, ADCY7, ADCY9, ADCYAP1R1, ADGRE1, ADGRE3, ADIPOQ, ADIPOR1, ADIPOR2, ADM, ADM2, ADRB1, ADRB2, ADRM1, AEN, AGER, AGRP, AGT, AGTR1, AGTR2, AHCYL1, AHCYL2, AHNAK, AHSA1, AICDA, AIF1, AIM2, AKR7A3, AKT1, AKT2, AKT3, ALB, ALCAM, ALDH1A2, ALDH3A2, ALDH9A1, ALOX15, ALOX5AP, AMBN, AMELX, AMH, AMHR2, AMPD2, AMT, ANGPT1, ANGPT4, ANGPTL2, ANGPTL3, ANGPTL4, ANGPTL7, ANK1, ANOS1, ANXA5, ANXA6, AOAH, AP3B1, APLNR, APOBEC3A, APOBEC3C, APOBEC3F, APOBEC3G, APOD, APOH, APOL3, APOM, AQP3, AQP9, AR, ARAF, AREG, ARG2, ARHGAP10, ARHGAP15, ARHGAP25, ARHGDIB, ARHGEF6, ARL1, ARRB1, ARTN, ASGR1, ASGR2, ATIC, ATM, ATP10D, ATP5F1A, ATP5F1B, ATP5MG, ATP6V1A, ATP6V1B2, AVP, AVPR1A, AVPR1B, AVPR2, AXL, AZGP1, AZU1, B2M, B3GALNT1, B3GALT2, B3GAT1, BACH2, BASP1, BCL10, BCL11B, BCL2, BCL2A1, BCL2L1, BCL3, BCL6, BDNF, BECN1, BID, BIN2, BIRC3, BIRC5, BLK, BLNK, BMI1, BMP1, BMP10, BMP15, BMP2, BMP3, BMP4, BMP5, BMP6, BMP7, BMP8A, BMP8B, BMPR1A, BMPR1B, BMPR2, BPHL, BPI, BRAF, BRD8, BRIP1, BST1, BST2, BTC, BTK, BTN2A2, BTN3A2, BTNL8, BZW2, C1GALT1C1, C1QB, C1orf54, C3, C3AR1, C5, C5AR1, C5orf15, C8G, CA2, CACYBP, CALCA, CALCB, CALCR, CALCRL, CALD1, CALR, CAMP, CAMTA1, CANX, CAPG, CAPZA1, CARD8, CASP1, CASP3, CASP5, CASQ1, CAT, CAVIN2, CBL, CBLB, CBLC, CBX6, CCDC69, CCDC88A, CCK, CCL1, CCL11, CCL13, CCL14, CCL15, CCL16, CCL17, CCL18, CCL19, CCL2, CCL20, CCL21, CCL22, CCL23, CCL24, CCL25, CCL27, CCL3, CCL4, CCL5, CCL7, CCL8, CCN1, CCN2, CCNA1, CCNA2, CCNB1, CCR1, CCR10, CCR2, CCR3, CCR4, CCR5, CCR6, CCR7, CCR8, CCR9, CCRL2, CCT6B, CD101, CD14, CD151, CD160, CD180, CD19, CD1A, CD1B, CD1C, CD1D, CD1E, CD2, CD200, CD207, CD209, CD22, CD244, CD247, CD27, CD28, CD300A, CD302, CD320, CD33, CD36, CD37, CD38, CD3D, CD3E, CD3G, CD4, CD40, CD40LG, CD47, CD48, CD52, CD53, CD55, CD59, CD6, CD63, CD68, CD69, CD7, CD70, CD72, CD74, CD79A, CD79B, CD81, CD83, CD84, CD86, CD8A, CD8B, CD96, CDA, CDC25C, CDC42, CDC5L, CDC7, CDH1, CDH2, CDH3, CDHR1, CDK4, CDK5, CDK5R1, CDKN3, CEACAM3, CEACAM8, CEBPA, CENPF, CER1, CETN3, CETP, CFL1, CFLAR, CFP, CGA, CGB1, CHGA, CHGB, CHIT1, CHP2, CHRM3, CHST12, CHST15, CHUK, CIITA, CKLF, CLCF1, CLCN5, CLDN4, CLEC10A, CLEC11A, CLEC1A, CLEC2B, CLEC4A, CLEC4M, CLEC5A, CLEC7A, CLIC2, CLIC3, CLTB, CMA1, CMKLR1, CMTM6, CNPY3, CNPY4, CNR1, CNR2, CNTF, CNTFR, COL4A1, COL4A4, COL5A3, COLEC10, COLEC12, CORO1A, CORT, COX7A2L, CPA3, CPM, CR2, CRABP1, CRABP2, CREB1, CREB5, CRH, CRHR1, CRHR2, CRIM1, CRIPTO, CRLF1, CRLF2, CRLF3, CRP, CRTAM, CRTC3, CRYBB1, CSE1L, CSF1, CSF1R, CSF2, CSF2RA, CSF2RB, CSF3, CSF3R, CSH1, CSHL1, CSK, CSNK2A2, CSPG5, CSRP1, CSRP2, CST4, CST7, CSTA, CSTB, CTBS, CTF1, CTLA4, CTSB, CTSD, CTSE, CTSG, CTSS, CTSZ, CX3CL1, CX3CR1, CXCL1, CXCL10, CXCL11, CXCL12, CXCL13, CXCL14, CXCL2, CXCL3, CXCL5, CXCL6, CXCL9, CXCR1, CXCR2, CXCR3, CXCR4, CXCR5, CXCR6, CYBB, CYLD, CYP27A1, CYP27B1, CYRIA, CYSLTR1, CYSLTR2, CYTH1, DAB1, DAB2, DACH1, DAPK1, DAPK2, DAPP1, DARS1, DAXX, DAZAP2, DCK, DDX17, DEFA1, DEFA4, DEFA5, DEFA6, DEFB1, DEFB126, DEPDC5, DES, DGKH, DHFR, DHX58, DKK1, DLC1, DMBT1, DNAJC12, DOC2B, DOCK2, DOCK9, DPP4, DPYD, DUOX1, DUOX2, DUSP14, DUSP2, DUSP6, DYNLL1, DYRK2, EBI3, ECD, ECPAS, EDN1, EDN2, EDN3, EDNRA, EDNRB, EED, EGF, EGFR, EGR3, EIF1, EIF2AK2, EIF3M, EIF4A1, ELANE, ELAVL1, ELMO2, ELN, EMP1, EMP3, ENC1, ENG, ENPP1, ENTPD5, EPO, EPOR, ERAP1, ERAP2, ERBB3, EREG, ESM1, ESR1, ESR2, ESRRA, ESRRB, ESRRG, ETS1, EVI2B, EVI5, EXO1, EXOSC9, EZH2, F11R, F12, F13A1, F2R, F2RL1, FABP1, FABP2, FABP3, FABP4, FABP5, FABP6, FABP7, FADD, FAM3C, FAS, FASLG, FCAR, FCER1A, FCER1G, FCGR1A, FCGR2A, FCGR2B, FCGR2C, FCGR3A, FCGR3B, FCGRT, FCN1, FCN2, FCRL2, FES, FFAR2, FGA, FGF1, FGF12, FGF13, FGF14, FGF16, FGF17, FGF18, FGF2, FGF20, FGF21, FGF22, FGF23, FGF3, FGF4, FGF5, FGF6, FGF7, FGF8, FGF9, FGFR1, FGFR2, FGFR3, FGFR4, FGL2, FGR, FKBP4, FLI1, FLT1, FLT3, FLT3LG, FLT4, FN1, FOS, FOSB, FOSL1, FOXP3, FPR1, FPR2, FRAT2, FRMD4A, FSHB, FSHR, FST, FSTL1, FTL, FUCA1, FURIN, FUT4, FUT5, FYB1, FYN, FZD2, FZR1, GABARAP, GAL, GALR2, GALR3, GASK1B, GAST, GATA2, GATA3, GATM, GBP1, GBP2, GCG, GCGR, GDE1, GDF10, GDF11, GDF15, GDF2, GDF3, GDF5, GDF9, GDNF, GEMIN6, GFAP, GFPT2, GH1, GH2, GHR, GHRH, GHRHR, GHSR, GIMAP4, GIMAP6, GIP, GIPR, GKN1, GLIPR1, GLP1R, GLP2R, GLRX, GLS2, GLUD1, GM2A, GMFB, GMFG, GMIP, GMPR, GNAI1, GNG7, GNLY, GNRH1, GNRH2, GNRHR, GPI, GPR137B, GPR17, GPR18, GPR183, GPR25, GPR27, GPR32, GPR65, GPRC5C, GPSM3, GPX1, GRAP2, GRB2, GREM1, GREM2, GRIN1, GRK2, GRN, GRP, GSK3B, GSS, GSTA4, GUCA2A, GUSB, GZMA, GZMB, GZMH, GZMK, GZMM, HAL, HAMP, HAVCR1, HBEGF, HCK, HCLS1, HDAC1, HDAC9, HDC, HDGF, HDGFL3, HELLS, HEY1, HFE, HGF, HIGD1A, HIVEP2, HK3, HLA-DOB, HMGB1, HMOX1, HNF4A, HNF4G, HNMT, HOXA1, HRAS, HRG, HRH1, HS2ST1, HS3ST1, HSD11B1, HSP90AA1, HSP90AB1, HSPA1A, HSPA1L, HSPA2, HSPA4, HSPA5, HSPA6, HSPA8, HSPB6, HTN1, HTN3, HTR1A, HTR2B, HTR3A, HTR3B, HUNK, IAPP, IARS1, ICAM1, ICAM2, ICAM3, ICOS, IDH3A, IDO1, IFI16, IFI30, IFIH1, IFITM1, IFITM2, IFNA1, IFNA10, IFNA14, IFNA16, IFNA17, IFNA2, IFNA21, IFNA4, IFNA5, IFNA7, IFNA8, IFNAR1, IFNAR2, IFNB1, IFNG, IFNGR1, IFNGR2, IFNW1, IGF1, IGF1R, IGF2, IGF2R, IGFBP5, IGSF6, IKBKB, IKBKE, IKBKG, IKZF1, IL10, IL10RA, IL10RB, IL11, IL11RA, IL12A, IL12B, IL12RB1, IL12RB2, IL13, IL13RA1, IL13RA2, IL15, IL15RA, IL16, IL17A, IL17B, IL17RA, IL17RB, IL17RC, IL18, IL18BP, IL18R1, IL18RAP, IL19, IL1A, IL1B, IL1R1, IL1R2, IL1RAP, IL1RN, IL2, IL20RA, IL21, IL21R, IL22, IL22RA1, IL23A, IL24, IL25, IL26, IL27RA, IL2RA, IL2RB, IL2RG, IL3, IL32, IL33, IL33R, IL36R, IL3RA, IL4, IL4R, IL5, IL5RA, IL6, IL6R, IL6ST, IL7, IL7R, IL9, IL9R, ILK, INHA, INHBA, INHBB, INHBC, INHBE, INPP5D, INPP5F, INS, INSL3, INSL4, INSL5, INSL6, INSR, IRAG2, IREB2, IRF1, IRF3, IRF5, IRF7, IRF8, IRF9, ISG15, ISG20, ISG20L2, ITGA2B, ITGA4, ITGA9, ITGAL, ITGAM, ITGAV, ITGB1, ITGB2, ITGB4, ITIH2, ITK, IVNS1ABP, JAG1, JAG2, JAK1, JAK2, JUN, JUND, KANK2, KCNH2, KDM4C, KDR, KIF11, KIR2DL1, KIR2DL2, KIR2DL3, KIR2DL4, KIR2DL5A, KIR2DS1, KIR2DS2, KIR2DS3, KIR2DS4, KIR2DS5, KIR3DL1, KIR3DL3, KITLG, KL, KLF5, KLHL21, KLHL7, KLKB1, KLRB1, KLRC1, KLRC3, KLRC4, KLRD1, KLRF1, KLRG1, KNG1, KNTC1, KRAS, KRT23, KRT86, L1CAM, LAIR1, LAIR2, LALBA, LAMC1, LAMP2, LAMP3, LANCL1, LAPTM5, LAT, LBP, LCK, LCN1, LCN2, LCP2, LDB3, LECT2, LEFTY1, LEP, LEPR, LGALS1, LGALS9, LGMN, LGR4, LGR5, LHCGR, LIF, LIFR, LILRA5, LILRB1, LILRB2, LILRB3, LILRB5, LIME1, LIMS1, LIPA, LMBR1L, LMNB1, LONRF3, LPA, LPXN, LRP1, LRRC32, LRRC42, LSP1, LST1, LTA, LTB, LTB4R, LTB4R2, LTBP1, LTBP2, LTBP3, LTBP4, LTBR, LTC4S, LTF, LTK, LY96, LYN, LYZ, MAFB, MAGED1, MAK, MALT1, MAN1B1, MAP2K1, MAP2K2, MAP3K14, MAP3K8, MAPK1, MAPK14, MAPK3, MAPK7, MAPK8, MAPT, MARCKSL1, MARCO, MASP1, MASP2, MAVS, MBL2, MBP, MC1R, MC2R, MC3R, MC4R, MC5R, MCHR1, MDH1, MDK, MET, MFSD1, MGAM, MIA, MICA, MICAL1, MICAL3, MICB, MIF, MINPP1, MLN, MLNR, MLST8, MMD, MMP12, MMP15, MMP25, MMP9, MNDA, MOCOS, MPL, MPO, MPZL1, MR1, MRC1, MS4A1, MS4A2, MS4A6A, MSN, MSR1, MSTN, MTNR1A, MTNR1B, MUC4, MUC5AC, MX1, MX2, MYC, MYDGF, MYL6B, MYO1F, NAA16, NAMPT, NCAM1, NCF1, NCF2, NCF4, NCK1, NCK2, NCKAP1L, NCOA4, NCOR2, NCR1, NCR2, NCR3, NDP, NDRG1, NEDD4, NEFL, NENF, NEO1, NFAT5, NFATC1, NFATC2IP, NFATC3, NFATC4, NFKB1, NFKBIA, NFKBIB, NFKBIE, NFYA, NFYB, NFYC, NGF, NGFR, NKG7, NLRX1, NMB, NMBR, NOD1, NOD2, NOL11, NOS1, NOS2, NOTCH3, NOX1, NOX3, NOX4, NOX5, NPFF, NPL, NPPA, NPPB, NPPC, NPR1, NPR3, NPY, NR0B1, NR0B2, NR1D1, NR1D2, NR1H2, NR1H3, NR1H4, NR1I2, NR1I3, NR2C1, NR2C2, NR2E1, NR2E3, NR2F1, NR2F2, NR2F6, NR3C1, NR3C2, NR4A1, NR4A2, NR4A3, NR5A1, NR5A2, NR6A1, NRAS, NRG1, NRG2, NRP1, NRP2, NRTN, NTF3, NTRK1, NTS, NUCB2, NUDT6, OAS1, OASL, OBP2A, OFD1, OGFR, OGN, OGT, OLR1, OPRD1, OPRK1, OPRL1, OPRM1, ORM1, OSBPL1A, OSGIN1, OSM, OSMR, OXT, OXTR, P2RX5, P2RY10, P2RY14, PAEP, PAK1, PAK2, PAK3, PAK4, PAK5, PAK6, PCSK1, PCSK2, PDCD1, PDCD1LG2, PDCD6, PDE4B, PDE6C, PDGFA, PDGFB, PDGFC, PDGFD, PDGFRA, PDGFRB, PDGFRL, PDIA2, PDIA3, PDIA4, PDK1, PDPN, PDYN, PELO, PENK, PF4, PF4V1, PGC, PGF, PGGHG, PGLYRP1, PGLYRP4, PGR, PGRMC2, PHLDA1, PI15, PI3, PIK3CA, PIK3CB, PIK3CD, PIK3CG, PIK3IP1, PIK3R1, PIK3R2, PIK3R3, PIK3R5, PILRA, PKD2L2, PLA2G2A, PLA2G4A, PLAAT4, PLAU, PLAUR, PLCG1, PLCG2, PLEK, PLSCR1, PLTP, PLXNA1, PLXNA2, PLXNA3, PLXNB1, PLXNB2, PLXNB3, PLXNC1, PLXND1, PMCH, PML, PMP2, PNOC, PNPLA6, POMC, PORCN, PPARA, PPARD, PPARG, PPBP, PPIA, PPP3CA, PPP3CB, PPP3CC, PPP3R1, PPP4C, PPY, PQBP1, PRC1, PRDX1, PRDX2, PRF1, PRKCA, PRKCB, PRKCG, PRKCQ, PRL, PRLH, PRLR, PROC, PROCR, PRSS23, PRTN3, PSAP, PSAT1, PSMB8, PSMC1, PSMC2, PSMC3, PSMC4, PSMC5, PSMC6, PSMD1, PSMD10, PSMD11, PSMD13, PSMD14, PSMD2, PSMD3, PSMD4, PSMD5, PSMD6, PSMD7, PSMD8, PSME1, PSME3, PSPN, PSTPIP1, PTAFR, PTGDR, PTGDS, PTGER1, PTGER2, PTGER3, PTGER4, PTGES2, PTGFR, PTGIR, PTGS1, PTGS2, PTH, PTH1R, PTH2R, PTHLH, PTK2, PTK2B, PTN, PTPN11, PTPN6, PTPRC, PTPRCAP, PTPRE, PTRH2, PTX3, PVRIG, PYY, RAB1A, RAB27A, RAB27B, RAB38, RABEP1, RABEP2, RABGAP1L, RAC1, RAC2, RAC3, RAE1, RAF1, RALB, RARA, RARB, RARG, RASGRP1, RASGRP3, RASSF2, RBMS3, RBP1, RBP4, RDX, REG1A, RELA, RELB, REPS1, RETN, RETREG1, RFX5, RFXANK, RFXAP, RGS1, RGS16, RHOA, RHOG, RHOH, RIGI, RLN1, RLN2, RNASE2, RNASE3, RNASE6, RNASEL, RNF125, RNF128, RNF141, ROBO1, ROBO3, RORA, RORB, RORC, RPL37A, RPS24, RPS7, RPS9, RRAGD, RRP12, RSAD2, RUBCN, RUNX2, RXFP3, RXRA, RXRB, RXRG, RYR1, S100A1, S100A10, S100A11, S100A12, S100A13, S100A14, S100A2, S100A3, S100A4, S100A5, S100A6, S100A7, S100A8, S100A9, S100B, S100G, S100P, S1PR1, S1PR2, SAA1, SAMHD1, SAMSN1, SAV1, SCG2, SCT, SCTR, SDC1, SDC2, SDC3, SDC4, SDCBP, SEC14L1, SECTM1, SELE, SELL, SELP, SELPLG, SEMA3A, SEMA3B, SEMA3C, SEMA3D, SEMA3E, SEMA3F, SEMA3G, SEMA4A, SEMA4C, SEMA4D, SEMA4F, SEMA4G, SEMA5A, SEMA6A, SEMA6B, SEMA6C, SEMA6D, SEMA7A, SEMG1, SEMG2, SERPINA3, SERPIND1, SERTAD2, SFTPA1, SFTPD, SFXN3, SH2B3, SH2D1A, SH3BP2, SHC1, SHC2, SHC3, SIGLEC1, SIGLEC5, SIGLEC6, SIGLEC7, SIGLEC8, SIGLEC9, SIK1, SIRPA, SIRPG, SIT1, SKAP1, SKIC2, SLA, SLC10A2, SLC11A1, SLC15A3, SLC18A2, SLC22A17, SLC25A37, SLC29A3, SLC6A4, SLC7A7, SLIT1, SLIT2, SLPI, SLURP1, SMAD4, SOCS1, SOCS3, SOD1, SORL1, SORT1, SOS1, SOS2, SOX5, SP1, SP100, SPAG11A, SPCS3, SPIB, SPINK5, SPP1, SRC, SRGN, SST, SSTR1, SSTR2, SSTR5, ST3GAL6, ST8SIA4, STAB1, STAB2, STAC, STAP1, STAT1, STAT3, STAT5A, STAT5B, STC1, STC2, STEAP4, STX4, SYK, TAC1, TACR1, TACSTD2, TAL1, TANK, TAP1, TAP2, TAPBP, TAPBPL, TBK1, TBX21, TCF7L2, TCIRG1, TCL1A, TEC, TEK, TEX264, TFEC, TFR2, TFRC, TG, TGFA, TGFB1, TGFB2, TGFB3, TGFBR1, TGFBR2, TGFBR3, THBD, THBS1, THPO, THRA, THRB, THUMPD2, TIE1, TIMM13, TINAGL1, TIPIN, TK2, TKFC, TLR1, TLR2, TLR3, TLR4, TLR7, TLR8, TMBIM6, TMED2, TMPRSS3, TMPRSS6, TMSB10, TMSB15A, TMSB4X, TMSB4Y, TNC, TNF, TNFAIP2, TNFAIP3, TNFRSF10B, TNFRSF10C, TNFRSF10D, TNFRSF11A, TNFRSF11B, TNFRSF12A, TNFRSF13B, TNFRSF14, TNFRSF17, TNFRSF1A, TNFRSF1B, TNFRSF21, TNFRSF25, TNFRSF4, TNFRSF8, TNFRSF9, TNFSF10, TNFSF11, TNFSF12, TNFSF13, TNFSF14, TNFSF15, TNFSF18, TNFSF4, TNFSF8, TNFSF9, TNIP2, TOX4, TPK1, TPM2, TPP1, TPST2, TRADD, TRAF1, TRAF3, TRAF3IP2, TRAF3IP3, TRAT1, TREM1, TREM2, TRH, TRHR, TRIB2, TRIM22, TRIM27, TRIM5, TRPC4AP, TSHB, TSHR, TUBB3, TXK, TXLNA, TXNIP, TYK2, TYMP, TYRO3, TYROBP, UBA52, UBASH3A, UBXN1, UCN, ULBP1, ULBP2, UNC93B1, UPK3A, UPP1, UQCRB, USP9Y, UTS2, VAV1, VAV2, VAV3, VCAM1, VDR, VEGFA, VEGFB, VEGFC, VEGFD, VGF, VIM, VIP, VIPR1, VIPR2, VNN1, VNN2, WFDC2, WIPF1, WNT5A, WNT5B, XCL1, XCR1, XPO6, XRCC6, YBX2, ZAP70, ZC3HAV1, ZCCHC2, ZEB2, ZYX
